Paper: PMC12816908
Gene lists read by software from the paper's tables and supplementary files (Rummagene). Names were converted to human gene symbols, whatever the organism studied; row order is not kept.

Column: mmc2.docx-5-PGD
Genes (8): CTSA, KLHL24, LMTK3, PGK1, SLC2A1, SMIM3, TPI1, ZBTB43

Column: mmc2.docx-5-ALDOA
Genes (8): DCUN1D1, FTL, G6PD, MCCC1, MT1F, PGF, PNCK, TMEM91

Column: mmc2.docx-5-LDHA
Genes (8): BNIP3L, CAPNS1, GAPDH, MYEOV, PGAM1, PNPLA4, SAP30, SERF2

Column: mmc2.docx-5-APOE
Genes (8): ALDH3A1, C22orf39, CRP, DNAJC2, GTF3C5, PIR, PPP1R3C, ST3GAL4

Column: mmc2.docx-5-HBA2
Genes (7): ABCC5, CST6, IL20RB, LYNX1, MT1M, NDRG1, NES

Column: mmc2.docx-5-ENO1
Genes (7): AGTR1, EREG, HBB, HES4, PLK3, TRIB3, YEATS2

Column: mmc2.docx-5-CES1
Genes (7): CITED1, GBE1, GPC3, INHBE, MIF, NTS, TXNRD1

Column: mmc2.docx-5-PARL
Genes (7): NOP53, NPTX2, PTHLH, SGMS2, TPRG1, VCX2, VOPP1

Column: mmc2.docx-8-HLA-DQB1
Genes (12): ADORA2A, CCL5, CD40, CXCL10, HLA-C, HLA-DPA1, HMGB1, IFNG, IL2, TIGIT, VSIR, VTCN1

Column: mmc2.docx-8-MICA
Genes (12): CD80, CTLA4, CXCL9, HLA-DQA1, HLA-DRB5, IDO1, IFNA1, IL10, KIR2DL1, SLAMF7, TNFRSF9, VEGFA

Column: mmc2.docx-8-HLA-A
Genes (12): ARG1, CD70, CX3CL1, EDNRB, HLA-DRB1, ICAM1, ICOS, ICOSLG, IL13, PDCD1LG2, TNFRSF18, TNFRSF4

Column: mmc2.docx-8-HLA-DQB2
Genes (11): CD276, CD28, GZMA, HLA-DPB1, IL1A, IL2RA, IL4, ITGB2, KIR2DL3, TLR4, TNFSF9

Column: mmc2.docx-8-MICB
Genes (11): BTLA, BTN3A1, CD27, CD40LG, HAVCR2, HLA-DRA, PRF1, SELP, TNF, TNFSF4, VEGFB

Column: mmc2.docx-8-HLA-B
Genes (11): BTN3A2, CD274, ENTPD1, HLA-DQA2, IFNA2, IL12A, IL1B, LAG3, PDCD1, TGFB1, TNFRSF14
